Paper: PMC8790479
Source: Rummagene, which extracts columns of genes from supplementary tables. Genes are given as human symbols even where the study used another organism, and not in the table's order.

Column: Table1.xlsx-Sheet1_1-Gene; DataSheet1.xlsx-Sheet1_1-Gene; DataSheet1.xlsx-Sheet1_2-Gene
Caption: Click here for additional data file
Genes (86): ABCD4, ACAD8, ACADM, ACADS, ACADSB, ACADVL, ACAT1, AMT, ARG1, ASL, ASS1, ATP7B, AUH, BCKDHA, BCKDHB, BTD, CBS, CD320, CLPB, CPS1, CPT1A, CPT2, CTH, DBT, DLD, DNAJC19, DUOX2, ETFA, ETFB, ETFDH, ETHE1, FAH, G6PD, GCDH, GCH1, GCSH, GLDC, GPHN, HADH, HADHA, HADHB, HGD, HLCS, HMGCL, HPD, IVD, LMBRD1, MAT1A, MCCC1, MCCC2, MCEE, MLYCD, MMAA, MMAB, MMACHC, MMADHC, MMUT, MOCS1, MOCS2, MTHFR, OAT, OTC, PAH, PAX8, PC, PCBD1, PCCA, PCCB, PTS, QDPR, SERAC1, SLC22A5, SLC25A13, SLC25A15, SLC25A20, SLC5A5, SPR, SUCLA2, SUCLG1, SUOX, TAT, TG, TMEM70, TPO, TSHB, TSHR
